Paper: PMC7834986
Source: Rummagene, which extracts columns of genes from supplementary tables. Genes are given as human symbols even where the study used another organism, and not in the table's order.

Column: aging-13-202173-s003.xlsx-DEGs-Supplementary_Table_2_A_total_of_272_DEGs_identified_between_the_high_and_low_immunoscore_group_with_adjPvalue_0_05
Caption: cohort was performed. A total of 47 upregulated and 225 downregulated genes were identified (**Supplementary Table 2**)
Genes (272): HSD17B6 CYP3A5 AASS BHMT CPS1 SLC27A5 ANO1 GLS2 LPA EGLN3 EPS8L3 FETUB HPR APOF BAAT F12 CLDN14 NR1I3 HJV GNAZ UROC1 SLC2A2 C4BPA AGXT SLC13A5 KIF2C SLC38A4 TTC36 SLC27A2 EHHADH LCAT ABCG8 CLEC3B APOA5 PYCR1 F13B FBP1 CD24 SARDH STEAP4 AKR1B10 GFRA1 CYP2B6 G6PD RDH16 APOA1 MAT1A MFSD2A DPYS NRCAM C6 TMPRSS6 NR1I2 SEC14L2 MSC KIF4A F9 SLC6A8 GADD45B TTR TDO2 IGFALS NQO1 ADH4 AADAC GPLD1 AFM IGSF3 SLC22A1 CYP7A1 HPD ALB CYP2D6 SLC16A3 GATM GPT2 TMEM220 SLC6A1 DNASE1L3 XDH ACOT12 IGSF23 CYP2A7 ALDH5A1 SLCO2A1 GHR ANG SLC22A7 ABCA6 CYP2C9 NUGGC PIPOX ETV4 RIDA FXYD1 RBP5 THRSP OGDHL ABCB4 SLCO1B1 CHRNA4 AGR2 SPHK1 PNCK RGN CYP4F2 TMEM82 TAT PCK1 GLYATL1 ACSM2A CYP2C8 HSD17B13 ANGPTL3 ADH1C ASPDH SLC1A5 CA9 HP PLPP2 ETNK2 BTNL9 SDS EPO GCGR PGLYRP2 AZGP1 PPP1R1A ALDOB ACSM5 AKR7A3 S100P ABCA8 APOC3 SLC38A1 ANGPTL4 SERPINC1 GADD45G SLC51A OTC CYP4A11 BDH1 AR AKR1D1 SLC29A4 ALDH6A1 G6PC1 APOH LPCAT1 HAO1 ITIH1 HMGCS2 UGT2B15 CES2 ECM2 C8A SERPINA7 ABCB11 BIRC5 SOCS2 ASPG GSTA1 KLKB1 UGT1A4 CYP1A2 PHYHD1 HRG UGT2B10 SLC25A47 SORD HOMER2 EPHX2 CPB2 ZG16 FMO3 CDC20 GSTM1 PLK1 PDK4 RAMP3 CPLX2 MOGAT2 RTP3 HAO2 PON3 LECT2 CYP4A22 GNMT AMDHD1 ELFN1 MASP2 ALDH8A1 MYBL2 S100A9 CNDP1 SULT2A1 SRD5A2 UPB1 GYS2 TESC C8B PPARGC1A SPINK1 ETNPPL PCK2 GCNT3 AQP9 SLC7A11 RBP4 DUSP9 MT1X SLC17A2 PLG PAH KNG1 TRNP1 HSD11B1 HPX SULT1C2 AHSG ADH1A FNDC5 CD5L PKM SPP1 DMGDH CYP3A4 ADH1B DAO A1BG PPP1R3G GLYAT C7 PFKFB1 FBLN5 ESR1 FCGBP RAP1GAP IGF2 CUX2 CYP2A6 ACSM2B ANXA10 SLC10A1 SORBS2 FABP4 INSIG1 CFHR5 FAXDC2 AP1M2 CYP2E1 CES3 ABAT AFP PON1 FTCD SLC1A2 CDO1 CYP4F3 PKIB SERPINA4 SPP2 SLC38A3 CCL16 CFHR3 CFHR4 HGFAC CYP8B1 CTH IYD DCXR F11

Column: aging-13-202173-s002.xlsx-Sheet1-Supplementary_Table_1_There_were_766_overlapping_IRGs_identified_from_three_independent_cohorts
Caption: data were integrated and 766 overlapping IRGs were identified for further analysis (Figure 2A, **Supplementary Table 1**)
Genes (766): NOD1 COLEC10 NGFR ISG15 HSPA1B PAK4 INSR FAM3C PPP4C DKK1 VIP SEMA3F PSME1 FGF2 PRKCQ KRAS NR1H4 CCL18 CXCL2 IL33 BMP4 CCL19 HSPA4 NRTN VAV2 ZC3HAV1 MSR1 FGFR1 RIGI REG1A APOM FAS IL6 CTF1 IL11RA HSPA5 ORM1 CXCL6 CCL23 CANX GNAI1 JAK1 PTAFR HRAS SORT1 NUDT6 BMP8A ICAM1 ANXA6 S100A2 PSMC5 GZMB CD86 SOS1 PDK1 LTBP4 NR1D2 AHNAK IRF3 TLR4 FYN CXCR4 PTN HRG SDC4 PRKCA FCGRT PPP3CB NR0B2 PSMC1 LPA ITGAL IGF2R MAPT CMKLR1 TGFB3 PLXNA3 SEMA6A IFNGR1 ITK HSPA1A ROBO1 PTK2 LYN CYSLTR1 GRN JUND UCN TPM2 ESM1 FCER1G RELB CSRP1 NDRG1 CXCR6 TGFB1 FGF7 APOBEC3A CLEC11A TANK CXCL13 KLRK1 RABEP1 IKBKB TAPBP PTK2B PSMD13 TNFSF11 NEO1 TYROBP PI3 FGFR4 PDGFRA APOBEC3C PRDX1 SLC29A3 MAPK8 RASGRP1 NR4A2 LTBR ADRB2 NFKBIE SHC2 RFXANK IL1R1 TNFRSF10D MAPK3 MAP2K1 C3AR1 S100P TNFRSF1B AKT1 PLXNB1 CSK DUOX2 NR5A2 ALB TGFB2 TIE1 PDGFC IL23A ABCC4 SEMA3C IL32 TFR2 PLA2G2A TEK XCL1 CBLC RAC3 PSMD8 FLT3LG AGER CHIT1 TCF7L2 PDGFD S100A6 VTN EPO BRD8 TNFAIP3 GREM1 SEMA7A IL10RB TBK1 LAT NPPA AGT IRF5 SOD1 IL13RA1 IL36R BLNK RELA NOD2 PDCD1 DAXX IL1B LTB4R CD3G NRP1 IL2RB PIK3R2 F2R BRAF PAEP PPARD INHBA IL7R IGF1 BIRC5 IL7 SEMA6C GUCA2A HDAC1 SH3BP2 GPR17 SDC3 IL18RAP ANGPTL2 ICAM2 CXCL14 ADRM1 MALT1 CCL4 NR4A3 ILK RXRB ACVR2A FGF23 SH2D1A CD28 NEDD4 ADM INHBE GMFG EDNRA CD40 INHA NR3C1 CALCRL B2M MET IL16 PDIA2 IRF1 PLXNB3 CTSB MC1R CD209 HBEGF PSME3 BMP6 IFNG UTS2 PLXNC1 STC1 TNC CSF1R IL13RA2 THPO TK2 BST2 CRP MAP3K14 ADIPOR1 MICB ADAR IL33R SSTR2 PLXNA1 TNFRSF1A JAG1 CKLF MDK PPARA CCL13 MAPK14 PLAU LIMS1 NFKBIB WNT5A LANCL1 MICA GRAP2 TMPRSS6 GHR PPP3CA PTGS2 CREB1 TLR2 SPINK5 CTSE TGFBR1 IL2RA PDGFRB IGF1R EPOR PDIA3 DES PSMD1 TMSB10 PPIA ANGPTL3 VCAM1 RNASE2 ZYX LCP2 SLPI TNFRSF14 PDGFA TUBB3 APOH PRDX2 SERPIND1 IL21R CD1C ACVR2B CCL5 IFI30 KLRD1 TGFBR2 CXCL12 CD81 EED SPP1 S100B PMCH CCL25 NFATC3 MAPK1 MMP12 PTGER2 PIK3R5 NPR3 RHOA FCGR2B JAK2 PSMD11 IL17RA JUN LIF NFKBIA CCL11 IFNAR2 ANGPTL4 SECTM1 GBP2 DDX17 PLCG2 SEMA5A TRPC4AP OSGIN1 CRHR1 EIF2AK2 CRIM1 PPP3R1 HMOX1 APOBEC3F CD48 CYLD NPFF TNFSF10 CETP OXT ICOS F2RL1 VAV3 ULBP2 SOS2 RBP4 NLRX1 LGMN TLR3 MASP1 GPI VEGFB HSP90AA1 FGFR2 PLXNB2 PIK3R3 IFIH1 RARA RXRG CRLF1 PAK2 IL22RA1 SOCS1 BMP2 SEMA3G ELAVL1 CLEC4M TNFRSF25 BID CXCL10 LCN2 PSMB8 ROBO3 S100A1 CACYBP TNFRSF21 CXCL9 NR1I2 IL17RC CXCL1 PGRMC2 FPR1 PSMD14 TNF TNFRSF11A VAV1 CD3D PDGFB RARG PIK3CB MBL2 AQP9 CD8B PTHLH MMP9 RAC2 NR2F1 NFATC4 FURIN EDNRB IFNGR2 CD72 CNTFR JAG2 SEMA4C AGTR1 FABP4 CCR1 AR PROC TNFSF14 CCL17 SEMA4F BCL3 RAC1 RNASEL KLRC4 NFKB1 PSMD2 GNRH1 INHBB SLIT2 SLC22A17 OGFR RXRA RAF1 IL2RG CRABP2 ANGPT1 HSPA6 SAA1 ISG20L2 BMPR2 APOD PTGFR TAP2 SEMA3B CD244 TPT1 AVPR1A NRP2 LBP VIM OSMR PROCR TNFRSF10C MX1 PLAUR GREM2 RFXAP NRAS IKBKG TAP1 MIF HSPA2 TRAF3 ZAP70 TRIM5 IL1RN TNFRSF4 IL27RA TXLNA CALCA IL24 LTB SDC2 CX3CL1 CYBB OASL HDGF BPHL NR2C1 CSF1 ELN HSPA8 IL1RAP FGF13 S100A8 MCHR1 PSMC2 AP3B1 PSMC6 ARAF NR2C2 NR2F2 IL15 IL4R PRLR NR2F6 COLEC12 KITLG IL15RA IL6ST GRB2 INHBC CXCL11 HAMP NENF PSMD4 INPP5D TNFRSF11B FABP3 ITGB2 BECN1 CD1E CCL2 GHRHR TAPBPL TYK2 NMB CD247 LTBP1 CBLB HSP90AB1 THRA PTPN6 STC2 IFITM1 FGFR3 CD320 CXCL3 ACVR1B BACH2 GSK3B NTF3 LECT2 GDF11 AKT2 GCGR SSTR1 RBP1 TEC RARB PSMD3 FLT4 RORA ACVRL1 LTBP3 GAST CHUK FCN2 CD3E ENG MR1 ITGAV CCL16 PLSCR1 LCK PIK3R1 STAT3 NR1I3 EDN1 PTPRC TXK FGR PGC CAT PML C5 NRG1 VEGFC GDF2 ACTG1 FASLG THRB CDK4 DCK SEMA6D NPR1 PSMD7 CX3CR1 RASGRP3 NFYC XCL2 NCR3 NFAT5 PSMD5 CSF2RB ADIPOR2 TLR8 NR3C2 SRC KNG1 IL12RB1 LEFTY1 LGR5 CLCF1 EGFR TNFSF4 CCL21 CTLA4 FCGR3B LGR4 VEGFA IL18 KDR CDC42 UNC93B1 CIITA TGFBR3 CTSS CD40LG CCR7 RFX5 PSMC3 MX2 VDR CXCR3 TNFRSF12A PTPN11 CD19 S100A10 BMP5 SEMA4A HCK BMPR1A S100A9 PSME2 TNFRSF17 MARCO LRP1 IL1R2 CCR6 TNFRSF10B ISG20 PSMD6 CD79A ESRRA CASP3 LEPR TNFSF9 DUOX1 C8G OGN TRIM27 CD79B OAS1 BTK TGFA CTSG S100A7 SERPINA3 ESR1 TNFSF12 SCTR SHC1 NCK1 DMBT1 S100A11 NR6A1 IFNAR1 CD8A CD4 RSAD2 NTS HNF4G PTX3 CXCL5 PGF RORC SDC1 BMP1 CCL24 CMTM8 THBS1 HNF4A SP1 NR4A1 GMFB IL17RB CLDN4 CBL OSM SEMA6B ARRB1 GNLY FLT1 CALR FGF21 VIPR1 PRF1 HGF A2M NFATC1 NR1H3 NFYB TFRC MIA CSF3R TINAGL1 SLC11A1 PPP3CC CDH1 STAT1 BCL10 S100A12 MASP2 PLXND1 PPARG SEMA4G TNFSF8 WFDC2 IL10RA APOBEC3G PIK3CD HFE ADM2 SKIC2 KLKB1 PAK1 CMTM6 DEFB1 MAP2K2 OLR1 TLR1 LIFR CD14 SOCS3 IL6R IKBKE TRIM22 SYK PIK3CA CD74 GDF15 S100A14 LTB4R2 FOS PLXNA2 CD1D CCL20 ARG2 TNFSF15 CRLF3 HSPA1L PTGDS CCL8 SEMA4D C5AR1 NR1H2 IL18R1 HMGB1 FGF14 PDGFRL ECD PSMD10 LTBP2 MUC4 NFYA S100A13 AZGP1 BMP8B RABEP2 EBI3 STAB2 GIPR MAP3K8 FGA PTGER4 IRF7 AKT3
